Paper: PMC9800263 (part 3 of 5)
Gene lists read by software from the paper's tables and supplementary files (Rummagene). Names were converted to human gene symbols, whatever the organism studied; row order is not kept.

Column: mmc2.xlsx-Up_in_Lipo_SFM_vs_Electro_SCM-Gene_Name
Genes (2427): A1BG, AAMDC, AARD, AASS, ABCA1, ABCA13, ABCA8, ABCA9, ABCB5, ABCC11, ABCC6, ABCC9, ABHD1, ABI3BP, ABRAXAS1, ABTB1, ACAT2, ACBD4, ACBD5, ACBD7, ACE, ACE2, ACHE, ACKR2, ACKR4, ACOD1, ACOX2, ACP3, ACP7, ACSL3, ACSL5, ACSS2, ACVRL1, ACYP1, ADA2, ADAM17, ADAM22, ADAM23, ADAM33, ADAMTS17, ADAMTS2, ADAMTS4, ADAMTSL2, ADAMTSL3, ADAMTSL4, ADARB2, ADCY2, ADD3, ADGRB3, ADGRE1, ADGRF3, ADGRG4, ADH4, ADH5, ADIPOQ, ADRA1A, ADRA1B, AFF3, AFP, AGAP2, AGAP5, AGAP9, AGBL2, AGBL5, AGER, AGMO, AGR2, AHNAK2, AICDA, AIG1, AIM2, AIPL1, AK5, AKAP5, AKAP7, AKR1D1, AKR1E2, ALAD, ALDH2, ALDH3A1, ALDH3A2, ALDH7A1, ALDH8A1, ALG1L2, ALK, ALOX12, ALOX15, ALPK1, AMER3, AMT, AMY1B, ANG, ANGPT1, ANGPT2, ANGPTL6, ANK1, ANK2, ANK3, ANKRD12, ANKRD20A1, ANKRD23, ANKRD26, ANKRD30B, ANKRD30BL, ANKRD36, ANKRD36B, ANKRD40CL, ANKRD45, ANKRD62, ANKS1B, ANKS4B, ANO3, ANTXR2, ANXA2R, AP4S1, APCDD1L, APELA, APOBEC3A, APOBEC3C, APOBEC3D, APOBEC3F, APOBEC3G, APOC1, APOD, APOF, APOL1, APOL2, APOL3, APOL4, APOL6, APOM, APP, AQP6, ARG2, ARGFX, ARHGAP11B, ARHGAP15, ARHGAP17, ARHGAP24, ARHGAP25, ARHGEF25, ARHGEF38, ARHGEF39, ARHGEF6, ARID4A, ARID4B, ARL11, ARMC2, ARMCX2, ARMCX4, ARMCX6, ARMH4, ARPP21, ARRDC3, ARSA, ARSF, ASAH2, ASAP2, ASB11, ASB14, ASB4, ASB9, ASMT, ASTN2, ASZ1, ATAD3C, ATAT1, ATCAY, ATF2, ATF5, ATN1, ATP10D, ATP1A2, ATP1B2, ATP1B4, ATP5MGL, ATP6V0D2, ATP6V1C2, ATP8A1, ATP8B2, ATXN3, AVIL, AVPR1A, AZI2, B2M, B3GALT1, B3GALT5, B3GAT2, B3GNT6, B3GNT7, B3GNT9, B4GALT5, BAAT, BAGE, BAIAP3, BATF2, BAZ1A, BAZ2A, BAZ2B, BBC3, BBIP1, BBOF1, BBS1, BCAS1, BCHE, BCL2L13, BCL2L14, BCL2L15, BCL6, BCO1, BDP1, BEND2, BEND7, BEST1, BEX3, BEX5, BHMT2, BLOC1S1, BLVRA, BMP6, BMP7, BMP8A, BNIPL, BOD1L1, BPHL, BPTF, BRD8, BRDT, BRICD5, BRIP1, BST2, BTN2A1, BTN2A2, BTN3A1, BTN3A2, BTN3A3, C12orf76, C14orf132, C14orf39, C15orf40, C16orf46, C16orf54, C16orf89, C17orf100, C17orf67, C17orf75, C1QL1, C1QL4, C1QTNF2, C1QTNF3, C1QTNF9, C1QTNF9B, C1R, C1RL, C1S, C1orf141, C1orf21, C2, C20orf144, C20orf203, C20orf96, C2orf66, C2orf92, C3AR1, C3orf70, C4orf33, C4orf36, C5, C5AR1, C5orf15, C6orf118, C7, C8orf88, CA5B, CABP4, CABP7, CABYR, CACNA1A, CACNA1I, CACNG6, CACNG7, CACNG8, CADM2, CADPS2, CALCOCO1, CALCOCO2, CALCRL, CALHM5, CALN1, CALR, CAMK1D, CAMK2B, CAMK2D, CAPN12, CAPN3, CAPRIN2, CARD16, CARD8, CARF, CASKIN1, CASP1, CASP10, CASP7, CASP8, CASS4, CAST, CATSPERG, CATSPERT, CAVIN2, CBLB, CBLN3, CC2D2B, CCDC102B, CCDC117, CCDC121, CCDC125, CCDC134, CCDC141, CCDC142, CCDC146, CCDC148, CCDC152, CCDC159, CCDC160, CCDC170, CCDC171, CCDC175, CCDC18, CCDC183, CCDC191, CCDC197, CCDC198, CCDC30, CCDC39, CCDC50, CCDC66, CCDC69, CCDC73, CCDC74A, CCDC74B, CCDC8, CCDC88A, CCDC88C, CCDC90B, CCDC92, CCL16, CCL22, CCL5, CCNG2, CCPG1, CCR1, CCR6, CCRL2, CCSER1, CD160, CD1D, CD207, CD209, CD300LG, CD34, CD36, CD47, CD55, CD68, CD7, CD74, CD80, CD82, CD84, CD96, CD99, CD99L2, CDC14C, CDH11, CDH12, CDH23, CDH8, CDHR3, CDKL5, CDKN2A, CDKN2B, CDYL2, CEACAM1, CEACAM8, CEMIP, CENPE, CEP126, CEP152, CEP162, CEP19, CEP290, CEP295, CEP57L1, CEP70, CES2, CETN2, CFAP119, CFAP157, CFAP210, CFAP53, CFAP70, CFAP73, CFAP74, CFAP91, CFB, CFH, CFI, CGNL1, CGREF1, CHD2, CHD5, CHD6, CHN2, CHP2, CHRDL1, CHRM3, CHRNA1, CHRNA7, CHRNB1, CHRNE, CHST1, CHST2, CHST5, CHST6, CHSY3, CIDEB, CIITA, CILK1, CIMIP2A, CIRSR, CISD3, CKAP2L, CKAP4, CLCN1, CLCN6, CLDN10, CLDN16, CLDN18, CLDN19, CLDN22, CLDND2, CLEC19A, CLEC2B, CLEC4E, CLEC7A, CLHC1, CLIP1, CLIP2, CLIP3, CLSTN3, CLTRN, CLU, CLUL1, CLVS1, CMPK2, CNFN, CNGA1, CNGB1, CNTD1, CNTN1, CNTN2, CNTNAP1, CNTNAP3, CNTNAP3B, CNTRL, COBLL1, COL13A1, COL1A1, COL2A1, COL3A1, COL5A2, COL6A1, COL8A1, COL9A2, COX7B2, CP, CPAP, CPEB3, CPED1, CPM, CPQ, CPSF4L, CPVL, CR1, CR1L, CRABP1, CRACD, CREB3L1, CREB5, CREBRF, CREG2, CRELD1, CRIPTO, CRISPLD1, CRTAM, CRYBG1, CSAD, CSAG1, CSAG3, CSF1, CSF2RA, CSMD2, CSNK1A1L, CSPG4, CSRNP3, CTAGE6, CTCFL, CTNNA1, CTRL, CTSO, CTSS, CTTNBP2, CTTNBP2NL, CUL4B, CXCL10, CXCL11, CXCL9, CXCR2, CXCR5, CXXC4, CXorf38, CYBB, CYLC2, CYP1A2, CYP20A1, CYP2B6, CYP2J2, CYP2W1, CYP3A4, CYP4A11, CYP4V2, CYP51A1, CYP8B1, CYTH1, DAB2, DACH1, DAND5, DAPK2, DBF4B, DBI, DCAF8L2, DCDC2, DCDC2B, DCHS2, DCLRE1C, DCX, DDO, DDTL, DDX4, DDX60L, DENND3, DENND5A, DERL2, DGKB, DGKG, DGLUCY, DHCR7, DIPK2B, DLG3, DLG4, DMC1, DMTF1, DNAAF11, DNAAF4, DNAAF6, DNAAF9, DNAH1, DNAH10, DNAH11, DNAH12, DNAH7, DNAH8, DNAJA1, DNAJB13, DNAJB7, DNAJC27, DNAJC28, DNAJC5G, DNAL1, DNALI1, DNASE1, DNASE1L1, DOC2A, DOCK11, DOCK3, DOP1A, DPP4, DPPA4, DPYSL5, DRC9, DSC1, DSG3, DTHD1, DTX3L, DUSP19, DUSP6, DUXA, DYDC1, DYNAP, DYNC2I1, DYNLT3, DYRK1B, DZANK1, DZIP1, DZIP3, EBF4, ECE2, ECM1, ECT2L, EDIL3, EFCAB10, EFCAB5, EFEMP2, EFL1, EGF, EGFL8, EHD2, EID2B, EID3, EIF5AL1, ELAPOR1, ELF5, ELMO1, ELMO2, ELMOD1, EMC2, EMCN, EME1, EMILIN3, EML6, ENDOD1, ENOSF1, ENPEP, ENPP6, EPB41L2, EPCIP, EPHA4, EPHA7, EPPIN, EPSTI1, ERAP1, ERAP2, ERBB4, ERICH3, ERN2, ERVV-1, ERVW-1, ESCO1, ESPNL, ESRRG, ETFBKMT, ETV1, ETV5, ETV7, EVC, EVL, EXOC3L1, EXOC3L2, EXOC6, EYS, F2R, F2RL1, F2RL2, F2RL3, F5, FAAP24, FABP2, FABP4, FADS1, FADS2, FADS6, FAM107A, FAM110C, FAM117A, FAM120C, FAM131B, FAM133A, FAM13B, FAM156A, FAM161A, FAM167B, FAM20A, FAM219A, FAM227A, FAM227B, FAM43A, FANCD2OS, FANCL, FAR2, FAS, FBLN5, FBN1, FBN2, FBXL13, FBXL2, FBXL20, FBXL22, FBXL7, FBXL8, FBXO17, FBXO32, FBXO40, FBXO43, FBXO6, FBXW10B, FCAR, FCGR2A, FCGR2C, FCGR3B, FDFT1, FER, FEZ1, FEZ2, FFAR2, FFAR4, FGB, FGD2, FGF1, FGF13, FGFBP1, FGFR1, FGFR2, FGL2, FICD, FLACC1, FLG2, FLT1, FLT3LG, FLT4, FMC1, FMR1, FN1, FNDC3A, FNIP2, FOXA2, FOXH1, FOXL2NB, FOXO3B, FOXP3, FPR3, FREM1, FREM2, FRG2C, FRMD3, FRMD4B, FRMPD1, FRRS1, FRZB, FSIP2, FUT2, FUT6, FUT9, FUZ, FYB1, FZD4, G6PC1, GABRR1, GAL3ST4, GALC, GALM, GALNT13, GALNT15, GAPT, GARRE1, GAS7, GATC, GBA2, GBP1, GBP2, GBP3, GBP4, GBP5, GBP6, GBP7, GBX2, GCC2, GCG, GCH1, GCM1, GCNT2, GCNT3, GDNF, GDPD1, GFRAL, GGT6, GJA10, GJA5, GJB7, GK5, GKAP1, GLB1L, GLB1L3, GLDC, GLDN, GLIPR1L2, GLIS1, GLRA2, GLRX, GLT8D2, GLUL, GMCL2, GMNC, GMPR, GNAI2, GNAL, GNB4, GNE, GNG11, GNG2, GNG4, GNG7, GOLGA1, GOLGA2, GOLGA4, GOLGA6C, GOLGA6L22, GOLGA6L6, GOLGA8O, GOLGA8S, GOLGA8T, GOLGB1, GOLIM4, GOLM1, GOLM2, GOLPH3L, GP2, GP6, GPAT2, GPBP1, GPC5, GPLD1, GPM6A, GPR12, GPR155, GPR37L1, GPR65, GPR82, GPR85, GPRASP3, GPSM3, GRAMD2B, GRB10, GRID2, GRIK2, GRIK5, GRINA, GRIP2, GRIPAP1, GRK3, GRM4, GRM6, GRN, GRPR, GSDMA, GSDMB, GSDMC, GSDMD, GSG1, GSTM2, GSTT2, GTF2H2C, GTPBP1, GTPBP2, GUCA1B, GUCY1A2, GYPE, H1-0, H1-4, H2AC11, H2AC13, H2AC14, H2AC15, H2AC17, H2AC18, H2AC19, H2AC25, H2AC6, H2AC8, H2BC11, H2BC14, H2BC17, H2BC18, H2BC21, H2BC26, H2BC4, H2BC5, H2BC6, H2BC7, H2BC8, H2BC9, H3C10, H3C12, H3C2, H3C6, H4C5, HAPLN1, HAS3, HAVCR2, HBD, HBP1, HCFC1R1, HCN1, HDAC10, HDAC6, HDIP1, HDX, HEATR4, HELB, HELZ2, HERC5, HEXD, HEY1, HFE, HHEX, HHIPL2, HHLA2, HIF3A, HIP1R, HIVEP2, HIVEP3, HLA-B, HLA-C, HLA-DOA, HLA-E, HLA-F, HLA-G, HMBOX1, HMG20B, HMGA1, HMGCR, HMGCS1, HMGN3, HMGN5, HMSD, HNF4G, HNRNPCL1, HNRNPR, HOGA1, HOXB13, HOXB4, HOXC4, HOXD3, HOXD4, HOXD8, HPCA, HPGD, HRCT1, HRH4, HS3ST5, HSCB, HSD17B13, HSD17B2, HSF4, HSH2D, HSP90B1, HSPA5, HSPA6, HSPG2, HTR3B, HTRA4, HUNK, HVCN1, HYAL1, HYAL4, HYOU1, IAPP, ICA1L, ICAM1, ICAM2, ICOSLG, IDH1, IDI1, IDO1, IFI16, IFI30, IFI35, IFI44, IFIH1, IFIT1, IFIT1B, IFIT2, IFIT3, IFIT5, IFITM1, IFITM2, IFNA10, IFNA13, IFNA16, IFNA7, IFNB1, IFNE, IFNGR2, IFNL1, IFNL2, IFNL3, IFNL4, IFNW1, IFT122, IFT140, IFT20, IFT22, IFT54, IFT74, IFT81, IGF2BP2, IGF2BP3, IGFBP6, IGFBPL1, IGFL2, IGSF11, IKZF2, IKZF3, IL10, IL11RA, IL12RB1, IL15RA, IL16, IL17RE, IL18BP, IL20RB, IL21R, IL22RA1, IL23R, IL2RA, IL31RA, IL34, IL4I1, IL7, INCA1, ING2, ING4, INMT, INSIG1, INTS6L, IPCEF1, IQGAP2, IQSEC2, IQSEC3, IRAK3, IRF2, IRF2BPL, IRGM, ISG20, ITFG1, ITGA1, ITGA10, ITGAL, ITGAX, ITIH5, ITIH6, IYD, JAK2, JAK3, JAKMIP2, JAKMIP3, JAM2, JAZF1, JCAD, JMJD1C, JMJD8, JPH2, KANK4, KANSL1L, KAT2B, KBTBD12, KCNA7, KCNE3, KCNE4, KCNH6, KCNIP2, KCNIP4, KCNJ2, KCNJ3, KCNJ5, KCNK10, KCNK3, KCNMB3, KCNMB4, KCNN2, KCNN3, KCNN4, KCNT2, KCNV1, KDM6A, KDR, KIAA0040, KIAA0319, KIAA0319L, KIAA0408, KIAA0825, KIAA1210, KIAA1217, KIAA1614, KIF15, KIF17, KIF27, KIF5C, KIF9, KIN, KIZ, KLB, KLC1, KLC4, KLF4, KLHDC1, KLHL13, KLHL3, KLHL30, KLHL4, KLHL6, KLK10, KLK4, KLK7, KLRD1, KLRF1, KLRG1, KMT2C, KMT2E, KNG1, KPNA5, KRABD2, KRABD4, KREMEN1, KRT20, KRT75, KRT85, L1TD1, L2HGDH, L3MBTL1, LACTB, LAIR1, LAMP3, LANCL3, LAP3, LARP7, LAX1, LAYN, LBHD1, LCA5L, LCORL, LCTL, LDHD, LDLR, LDLRAD1, LDLRAD2, LENG9, LEP, LEPR, LETM2, LGALS3BP, LGALS9, LGMN, LGSN, LHFPL5, LHX4, LIAS, LIAT1, LIF, LIFR, LILRA5, LILRA6, LILRB1, LILRB3, LIMD2, LIMS4, LIN28A, LIN52, LIPA, LIPG, LIX1, LMLN, LMO7, LMOD3, LNPEP, LONRF2, LOXL3, LPAR6, LPIN1, LPIN2, LRATD1, LRCH2, LRFN5, LRMDA, LRP10, LRPAP1, LRRC10, LRRC19, LRRC2, LRRC24, LRRC25, LRRC27, LRRC28, LRRC39, LRRC56, LRRC57, LRRC69, LRRC74B, LRRCC1, LRRIQ1, LRRK2, LRRN4CL, LRTOMT, LSAMP, LSMEM2, LSS, LTBP1, LURAP1, LVRN, LY6E, LYPD5, LYRM2, LYZ, LZTFL1, LZTS1, M1AP, MAB21L3, MACF1, MACROD2, MAGEA10, MAGEB10, MAGEB17, MAGED1, MAGED2, MAGED4, MAGED4B, MAK, MAML2, MAML3, MAN1A1, MANF, MANSC4, MAP1B, MAP1LC3B2, MAP2, MAP2K6, MAP3K12, MAP3K13, MAP3K15, MAP3K5, MAP3K8, MAP4, MAP4K4, MAP7D3, MARCKSL1, MASP2, MASTL, MAX, MBD5, MCF2L2, MCMDC2, MCTP1, MCTP2, MCUB, MDK, MDM2, MECP2, MED25, MEF2C, MEFV, MEIOB, MEPE, MERTK, METTL14, METTL21A, MFAP4, MFSD11, MIA3, MICAL1, MILR1, MIS18BP1, MISFA, MISP3, MKRN2OS, MLANA, MLKL, MLLT3, MMD2, MMEL1, MMP1, MMP13, MMP19, MMP24, MMRN1, MOB3C, MOCS2, MOG, MOGAT3, MORN3, MOSMO, MOSPD2, MOV10, MPHOSPH9, MPIG6B, MPL, MPPED2, MRAP, MRC2, MRGPRX3, MRNIP, MROH8, MRPL40, MS4A10, MS4A2, MS4A7, MSMO1, MSMP, MSS51, MST1, MSX1, MT1F, MT1M, MT2A, MTCL3, MTMR11, MTRFR, MTUS1, MUC1, MUC12, MUC15, MUC20, MVD, MX1, MX2, MXD1, MXD3, MXD4, MYD88, MYEF2, MYH11, MYH15, MYH3, MYH7B, MYL10, MYLK3, MYLK4, MYO15B, MYO3B, MYOM1, MYOM3, MYOT, MYOZ3, N4BP1, N4BP2, NAA80, NAALADL2, NAIP, NANOG, NAP1L3, NAPA, NAT8, NAV3, NBN, NBPF10, NBPF14, NCAM2, NCKAP5, NCMAP, NCOA2, NCOA3, NCOA7, NDE1, NDNF, NDP, NDST3, NDUFA5, NECTIN2, NEK1, NEK10, NEK5, NEK8, NELL2, NEUROG2, NFAM1, NFE2L3, NFKBIZ, NHLRC3, NICN1, NID1, NIM1K, NINL, NIPSNAP3A, NKD1, NKX6-1, NLGN1, NLGN2, NLRC3, NLRC5, NLRP12, NLRP3, NLRP8, NMI, NMNAT2, NMUR1, NOD1, NOL4, NOS1, NOVA1, NOX4, NPAP1, NPAS2, NPAS3, NPHP1, NPHS1, NPIPA1, NPIPA5, NPIPB13, NPIPB3, NPR2, NPY1R, NR3C2, NRBP2, NREP, NRG2, NRIP2, NRIP3, NRP1, NRSN1, NRSN2, NRXN1, NT5C1B, NT5C3A, NTN4, NTRK2, NTSR1, NUB1, NUCB1, NUCB2, NUDT13, NUDT17, NUDT4B, NUDT6, NUDT7, NUGGC, NUPR1, NUTM2A, NWD1, NXNL2, NXPE2, NYAP2, OAS1, OAS2, OASL, OAZ3, ODAD1, ODAD2, ODAD4, ODAPH, ODF2L, OGFR, OGFRL1, OLAH, OLFML1, OLFML3, OPN1SW, OPTN, OR2B6, OR51E2, OR52K1, OR52K2, OR7D2, ORC4, OS9, OTUD4, OTUD5, OTUD6A, OTULINL, P2RX7, P2RY11, PABIR3, PAK3, PAK6, PANK2, PAPLN, PARP10, PARP14, PARP3, PARP8, PARP9, PATE2, PATE4, PBOV1, PBXIP1, PCBP3, PCDH10, PCDH11X, PCDH11Y, PCDH17, PCDH9, PCED1A, PCGF2, PCGF5, PCSK4, PCSK5, PCSK9, PCYT1B, PDCD4, PDE11A, PDE3A, PDE3B, PDE4C, PDE6B, PDE7B, PDE8B, PDGFRL, PDIA3, PDIA4, PDK4, PDLIM1, PDZD2, PDZD7, PDZD9, PDZK1, PEAK3, PECAM1, PEX5L, PGAM2, PGAP1, PGM5, PGPEP1, PHACTR3, PHACTR4, PHC1, PHF11, PHF14, PHF21A, PHF3, PHKG1, PHTF1, PHYHD1, PI15, PI4K2B, PIERCE2, PIEZO2, PIGR, PIH1D2, PIK3C3, PIK3CA, PIK3R3, PIP4P2, PIPOX, PIR, PIWIL2, PIWIL3, PJA2, PKD2L2, PKHD1, PKIB, PKLR, PLA1A, PLA2G1B, PLA2G4A, PLA2G4E, PLA2G7, PLA2R1, PLAAT1, PLAAT2, PLAAT4, PLAC8, PLAG1, PLAT, PLCB1, PLCH1, PLCL1, PLCXD3, PLD1, PLEKHA4, PLEKHB1, PLEKHG4B, PLEKHG7, PLEKHH2, PLEKHS1, PLIN5, PLPPR3, PLPPR4, PLSCR2, PLSCR4, PLTP, PLVAP, PLXDC1, PLXNC1, PMAIP1, PMCH, PMFBP1, PML, PNISR, PNMA2, PNMA8A, PNPLA1, PNPLA3, PNPT1, PNRC1, POLK, POLR3C, POMK, POPDC1, POTEM, POU2AF1, POU2F2, POU3F2, POU5F1, PP2D1, PPEF2, PPFIBP1, PPIG, PPIL6, PPL, PPM1J, PPM1K, PPM1N, PPP2R2B, PPP4R2, PRAC1, PRAF2, PRAP1, PRB3, PRCD, PRDM11, PRDM14, PRDM8, PRELP, PREX2, PRG4, PRICKLE1, PRICKLE4, PRKAR2B, PRKD1, PRKD2, PRKG1, PRKN, PRMT2, PRND, PROKR1, PROX1, PRPH, PRR15, PRR16, PRR23A, PRR23C, PRR27, PRR29, PRR4, PRRC2C, PRRG1, PRRT1, PRRT2, PRRT3, PRSS12, PRSS35, PRSS54, PRX, PRXL2A, PSAP, PSIP1, PSMA4, PSMB10, PSMB8, PSMB9, PSMC3IP, PSMF1, PSTPIP2, PTCH2, PTCHD4, PTGDR2, PTGES3L, PTGIS, PTN, PTPN21, PTPN23, PTPRA, PTPRC, PTPRD, PTPRH, PTPRJ, PTPRM, PTRHD1, PTX3, PURG, PWWP3B, PXK, PXMP4, PYGB, PYGM, PYROXD2, QPCTL, QPRT, QRFPR, RAB13, RAB36, RAB37, RAB39A, RAB42, RAB43, RAB5B, RABL2A, RAD9A, RADX, RAET1E, RAET1G, RALYL, RAPGEF5, RASGRP3, RASGRP4, RAX2, RBBP6, RBM11, RBM20, RBM26, RBM41, RBM43, RBM44, RBM6, RBMS2, RBP1, RBPMS, RCN3, RD3, RDH10, RDH11, REEP2, REG4, REL, RESF1, RET, REV3L, RFTN2, RFX5, RGP1, RGPD1, RGS17, RGS2, RGS22, RGS6, RHBG, RHCE, RHD, RHOJ, RHOQ, RIBC1, RIGI, RILPL2, RIMS1, RINL, RIPK1, RIPOR2, RIPPLY3, RNASE4, RND2, RNF115, RNF122, RNF128, RNF149, RNF19B, RNF207, RNF213, RNF217, RNF222, RNF227, ROBO2, ROBO3, ROBO4, ROCK2, RORA, RP2, RPAIN, RPE65, RPGR, RPS6KA5, RPS6KB1, RPS6KC1, RRAGB, RRBP1, RSAD2, RSF1, RSKR, RSPH10B2, RSRP1, RTL4, RTL5, RTP4, RUBCN, RUFY4, RUNDC3B, RXFP1, S1PR2, SAA2, SACK1B, SACK1E, SAMD11, SAMD15, SAMD7, SAMD9, SAMD9L, SAMSN1, SAR1A, SARM1, SASH1, SATB1, SATL1, SAXO2, SBSPON, SCAF11, SCARA5, SCARB2, SCARF1, SCD, SCD5, SCG3, SCIMP, SCIN, SCML4, SCN11A, SCN1B, SCN2A, SCN2B, SCN3A, SCN7A, SCN9A, SCPEP1, SCRN2, SCUBE3, SDK1, SEC14L4, SEC14L5, SEC16B, SEC24D, SECISBP2L, SECTM1, SELENBP1, SELENOK, SELL, SEMA3D, SEMA4G, SEMA6D, SEPTIN14, SEPTIN4, SEPTIN6, SERINC4, SERPIND1, SERPINE1, SERPINE3, SERPING1, SERPINI1, SERTM2, SESN3, SEZ6L2, SFI1, SFTPB, SGCZ, SGIP1, SGO2, SGSM1, SGTB, SH2B3, SH2D1B, SH3BGRL, SH3D19, SH3KBP1, SH3TC2, SHANK1, SHC4, SHE, SHFL, SHISA3, SHISA9, SHOX, SHROOM4, SHTN1, SIAH3, SIDT1, SIGLEC10, SIGLEC11, SIGLEC14, SIGLEC15, SIGLEC16, SIGLEC8, SIPA1L2, SIRPB2, SIX1, SKA1, SKAP1, SKIDA1, SLA2, SLAMF6, SLAMF8, SLC12A5, SLC14A1, SLC14A2, SLC15A2, SLC15A3, SLC16A12, SLC16A4, SLC17A5, SLC18B1, SLC1A2, SLC1A3, SLC22A23, SLC22A9, SLC23A1, SLC23A3, SLC24A1, SLC24A2, SLC24A4, SLC24A5, SLC25A23, SLC25A27, SLC25A28, SLC25A34, SLC25A35, SLC25A45, SLC25A51, SLC25A53, SLC26A4, SLC26A5, SLC27A1, SLC28A2, SLC2A12, SLC2A13, SLC2A3, SLC2A4, SLC30A8, SLC35F1, SLC35F5, SLC36A2, SLC3A1, SLC44A4, SLC47A1, SLC4A1, SLC52A1, SLC5A2, SLC5A5, SLC6A16, SLC6A20, SLC6A4, SLC71A1, SLC7A14, SLC8A1, SLC8A2, SLC9A7, SLC9A9, SLC9B1, SLCO4C1, SLFN11, SLFN5, SLK, SLU7, SLX4, SMAD9, SMARCA1, SMARCA5, SMCHD1, SMIM10L2A, SMIM11, SMIM14, SMIM17, SMIM22, SMIM31, SMIM35, SMIM5, SMPD3, SMTNL1, SNAPC5, SNCA, SNRNP35, SNTN, SNURF, SNX2, SNX20, SNX22, SOBP, SOD2, SOD3, SOX12, SP100, SP110, SP140L, SP4, SPACA6, SPAG6, SPAG8, SPAG9, SPARC, SPATA24, SPATA7, SPATS2, SPATS2L, SPDYA, SPDYE2, SPDYE3, SPDYE5, SPEF2, SPIB, SPN, SPNS2, SPOCK3, SPRN, SPRY1, SPRY4, SPTBN5, SPTLC3, SQLE, SQOR, SREBF2, SRGAP2C, SRGAP3, SRL, SRR, SRRM4, SRRM5, SRSF12, SSBP2, SSC5D, SSTR2, SSTR5, SSX2B, SSX5, ST6GAL1, ST6GALNAC2, ST8SIA1, ST8SIA4, STAB1, STAC2, STAR, STARD4, STARD5, STARD9, STAT1, STAT2, STAT3, STIM2, STING1, STK32B, STON1, STUM, STX18, STX1B, SULF1, SULF2, SULT1C2, SULT2A1, SUOX, SV2B, SVBP, SWSAP1, SWT1, SYCE2, SYCP2, SYCP3, SYNC, SYNGAP1, SYNGR4, SYNPO2, SYNPO2L, SYP, SYT1, SYT13, SYT15, SYT16, SYT17, SYT9, SYTL3, SYVN1, TAC3, TAF1L, TAF8, TAFA3, TAGLN3, TANGO2, TAP1, TAPBP, TAPBPL, TASL, TAT, TBC1D17, TBC1D32, TBC1D3F, TBC1D8, TBCK, TBXA2R, TBXAS1, TCEA3, TCEAL3, TCEAL4, TCF4, TCF7L1, TCF7L2, TCN1, TCP10L, TDRD1, TDRD6, TDRD7, TECPR1, TECRL, TEDDM1, TEKTIP1, TENM1, TENM4, TENT5A, TEP1, TESPA1, TET1, TET2, TEX101, TEX9, TFDP2, TFEC, TFPI, THAP3, THBS3, THEMIS2, THTPA, TIAM2, TIGD1, TINCR, TINF2, TIPE3, TLCD2, TLDC2, TLE4, TLK2, TLL2, TLR10, TLR3, TLR7, TM4SF18, TM7SF2, TMC1, TMEM106A, TMEM119, TMEM120B, TMEM130, TMEM140, TMEM145, TMEM154, TMEM171, TMEM18, TMEM200A, TMEM200C, TMEM213, TMEM229B, TMEM236, TMEM59, TMEM62, TMEM8B, TMF1, TMIGD2, TMOD1, TMPRSS11B, TMPRSS3, TMSB10, TMT1A, TMTC1, TNFAIP6, TNFRSF14, TNFRSF1B, TNFRSF9, TNFSF10, TNFSF13, TNFSF13B, TNFSF14, TNIP1, TNIP3, TNXB, TOMM20L, TP53AIP1, TP53BP1, TP53TG5, TPM2, TPP1, TPR, TPT1, TPTE2, TRABD2B, TRAF3IP3, TRAFD1, TRANK1, TRAPPC1, TRAPPC13, TRAPPC2, TREX1, TRIB2, TRIM14, TRIM2, TRIM21, TRIM22, TRIM26, TRIM38, TRIM5, TRIM52, TRIM61, TRIM72, TRIM73, TRIP11, TRMT10B, TRMT9B, TRPC5OS, TRPM1, TRPM6, TRPV1, TSBP1, TSHZ2, TSLIG3B, TSPAN14, TSPAN8, TSPEAR, TSPOAP1, TSPYL2, TSR2, TSSK2, TSSK3, TSTD3P, TTBK1, TTC16, TTC23, TTC28, TTC3, TTC32, TTC39B, TTLL11, TTLL3, TTLL6, TTN, TTPA, TUBA1A, TUBB4A, TUBD1, TVP23A, TVP23C, TXLNB, TZMP1, UBA7, UBE2L6, UBE2QL1, UBR2, UGT2A1, UGT3A2, ULBP1, UNC13B, UNC5C, UNC80, UNK, USF3, USP15, USP18, USP29, USP42, USP50, UTS2, UTS2B, UTY, UXS1, VENTX, VIPR2, VMP1, VPS13C, VPS9D1, VRTN, VSIG1, VSIG10L, VSTM4, VSTM5, VWA2, VWA5A, VWA5B2, WARS1, WASHC2A, WASHC2C, WASHC3, WDR19, WDR44, WDR45, WDR72, WDR97, WFDC3, WFDC8, WIPI1, WNK3, WNK4, WWTR1, XAF1, XK, XKR5, XKR9, XPNPEP3, XRN1, YEATS2, YPEL1, ZACN, ZBBX, ZBP1, ZBTB3, ZBTB32, ZBTB37, ZBTB8A, ZC3H12C, ZC3H12D, ZC3HAV1, ZDHHC11, ZDHHC15, ZDHHC17, ZEB1, ZFC3H1, ZFP14, ZFP30, ZFP42, ZFPM2, ZFR2, ZFYVE26, ZG16, ZG16B, ZIK1, ZIM3, ZKSCAN3, ZKSCAN7, ZMAT1, ZMYND15, ZMYND8, ZNF100, ZNF107, ZNF114, ZNF117, ZNF135, ZNF136, ZNF138, ZNF141, ZNF155, ZNF182, ZNF197, ZNF221, ZNF224, ZNF226, ZNF233, ZNF234, ZNF248, ZNF25, ZNF253, ZNF254, ZNF268, ZNF280D, ZNF311, ZNF333, ZNF33A, ZNF345, ZNF350, ZNF397, ZNF426, ZNF429, ZNF43, ZNF430, ZNF431, ZNF432, ZNF467, ZNF470, ZNF471, ZNF483, ZNF484, ZNF486, ZNF490, ZNF491, ZNF493, ZNF506, ZNF513, ZNF521, ZNF527, ZNF528, ZNF529, ZNF564, ZNF565, ZNF568, ZNF573, ZNF575, ZNF577, ZNF583, ZNF585B, ZNF594, ZNF610, ZNF615, ZNF618, ZNF620, ZNF625, ZNF626, ZNF655, ZNF662, ZNF665, ZNF674, ZNF677, ZNF678, ZNF682, ZNF69, ZNF70, ZNF704, ZNF705A, ZNF708, ZNF709, ZNF711, ZNF713, ZNF714, ZNF716, ZNF736, ZNF737, ZNF738, ZNF75D, ZNF772, ZNF785, ZNF790, ZNF793, ZNF804A, ZNF829, ZNF83, ZNF835, ZNF846, ZNF85, ZNF850, ZNF880, ZNF883, ZNF91, ZNF93, ZNF99, ZNFX1, ZRSR2, ZSCAN12, ZSCAN16, ZSCAN23, ZSCAN26, ZSCAN29, ZSCAN30, ZYG11A, ZYX
